Paper: PMC8760069
Gene lists read by software from the paper's tables and supplementary files (Rummagene). Names were converted to human gene symbols, whatever the organism studied; row order is not kept.

Column: 41380_2021_1145_MOESM1_ESM.docx-3-Unnamed_1
Caption: used throughout the study and maintained in an animal vivarium as described in Supplementary **1**  Supplement 1
Genes (66): APOE, CAMK1G, TRPC1, PRKCB, SYT7, RPS6KA1, KALRN, RGS12, WASF1, OPRL1, GRIN2B, SNAP25, RPS6KA3, PTGS2, STX1A, PNCK, EFNB2, SLC8A2, CAMKK1, LRRTM2, TRPC6, ADCY9, PPP2R2C, CPLX3, CHRNA5, TRPC5, CACNA1C, EFNB3, PPP3R1, EPHB6, BDNF, FOSB, PRKAG2, RCAN3, MAPK11, PRKCE, CAMK2B, RASGRP1, CDH11, CDH23, RGS11, GRIN2A, MGLL, PPP3CA, ADCY1, RIMS1, CNR1, GNAI2, ITPR1, DAB1, CHN1, SYNGAP1, CAMKK2, UNC13A, CACNB3, MYH3, CPLX2, CAMK4, CACNA1D, HDAC11, CACNA1A, DAGLA, ATP2B1, GRIN2D, PPP2R3A, RGS3

Column: 41380_2021_1145_MOESM1_ESM.docx-4-Unnamed_1
Caption: used throughout the study and maintained in an animal vivarium as described in Supplementary **1**  Supplement 1
Genes (42): UNC13A, RHOG, SERPIND1, SEMA6A, WIPF1, UNC5B, SERPINF1, AGT, KALRN, MMP17, EFNB2, ROBO3, CACNB3, CHN1, ECEL1, PRKCD, BDNF, ARPC3, FNBP1, ECE2, EPHA7, NTNG2, IL1RAP, PPP2R3A, RHOQ, ARPC1B, WNT3, APOD, SOCS7, RBP4, IL33, MAPK11, BMP3, PLCH1, PLXND1, GNA12, SYT17, STX1A, MAPK13, GNB4, WASF1, TNFRSF1A

Column: 41380_2021_1145_MOESM1_ESM.docx-5-Unnamed_1
Caption: used throughout the study and maintained in an animal vivarium as described in Supplementary **1**  Supplement 1
Genes (113): ARHGEF15, HTR1D, ADRA2A, RAC3, GNAI1, CACNG4, GRM3, RHOD, LPAR1, PDE10A, PDYN, EFNB1, MME, BAD, ADCY6, ADRA2B, NRP2, GABRD, AP2S1, ADCY5, EPHA3, RGS8, KCNQ3, TUBA1A, GABRG3, PRKD3, PENK, NTRK1, PDE1B, PDK1, ADAM33, MAPK15, RASD2, NGFR, NPR1, CRHR2, PLXNB2, PRKCH, SRGAP1, RGS9, SEMA3E, CACNA1I, CACNB2, KCNJ12, GRK3, GNA12, DRD1, CAMK2B, PRKCD, GNG7, MAG, EPHA8, GLI3, BMP6, RYR3, CTNNB1, ADORA2A, GRM4, HTR1B, NPR3, CACNA2D3, PAK6, NTF4, RPS6KA5, GLP1R, UNC5B, KCNJ3, SEMA3B, SEMA6A, PDE7B, PIK3C2B, PDE1C, PDE5A, TUBB2A, PTCH2, KCNJ6, SEMA7A, MAPK6, FZD4, PLXNB3, PDE8A, BDNF, GPR37, TUBB4B, BMP7, DRD2, SSTR3, PRKD1, UNC5A, WNT7B, RAP1GAP, GAD2, WNT4, PDE1A, FZD8, ADAM23, PTGDR, GAD1, CACNA1H, MAPK3, HHIP, GNG11, EPHB1, CACNA2D2, SLC32A1, RGS4, PLD2, ADAMTS3, GNAL, ADAMTS4, ACE, CACNA2D1, TUBA1C

Column: 41380_2021_1145_MOESM1_ESM.docx-6-Unnamed_1
Caption: used throughout the study and maintained in an animal vivarium as described in Supplementary **1**  Supplement 1
Genes (47): CACNB4, CACNA1I, HTR2A, CAMK4, RASD2, PRKCH, HTR2C, CRHR2, PDE7B, RAP1GAP, RPS6KA5, HTR6, GNG7, HRH3, GNAL, NPR1, ADRA2B, PRKG2, PDE10A, CHRM4, AKAP5, PLA2G5, ADORA2A, HTR1B, UCN3, DRD1, RYR3, PLCB1, CACNA2D3, DRD2, KRT1, GRM4, RGS8, ADORA1, PDE1B, HTR1D, CACNG4, RGS9, PRKCB, GRM5, PRKD1, MAPK15, ADCY5, ITPR1, CAMK2B, NPR3, CACNB2
